Gene lists read by software from the paper's tables and supplementary files (Rummagene). Names were converted to human gene symbols, whatever the organism studied; row order is not kept.

Genes (37): ADH1B, ADH1C, ADH4, ADRB2, ALDH2, BDNF, CHRM2, CHRNA3, CHRNA5, CHRNB4, CNR1, COMT, CRHBP, CRHR1, CRHR2, DRD2, DRD3, GABBR2, GABRA2, GABRB3, GABRG3, HTR1B, HTR2A, HTR2B, MAOA, NFKB1, NPY, OPRK1, OPRM1, PDYN, SDHAF3, SLC6A2, SLC6A3, SLC6A4, TACR3, TPH1, TPH2
Column: v1.xml-Table_2-Unnamed_1

Paper: PMC5690848
